Paper: PMC11117312
Gene lists read by software from the paper's tables and supplementary files (Rummagene). Names were converted to human gene symbols, whatever the organism studied; row order is not kept.

Column: animals-14-01443.nxml-Table_1-Gene
Genes (5): CAT, GAPDH, GPX1, PRDX6, SOD1
